Source: Rummagene, which extracts columns of genes from supplementary tables. Genes are given as human symbols even where the study used another organism, and not in the table's order.

Genes (27): CXCL10, LAG3, IL2RG, HLA-DRA, TAGAP, TBX21, CCL2, CIITA, CCL19, GZMA, IDO1, IFNG, CXCL9, CCL8, NKG7, CD3E, CCL21, GZMB, PRF1, CD2, STAT1, EOMES, CXCL13, CD3D, CD8A, CXCR6, HLA-E
Column: CTM2-15-e70169-s001.pdf-0-Cohort

Paper: PMC11702371
